Paper: PMC12339376
Gene lists read by software from the paper's tables and supplementary files (Rummagene). Names were converted to human gene symbols, whatever the organism studied; row order is not kept.

Column: 41556_2025_1708_MOESM2_ESM.xlsx-Supplementary_Table_7-Supplementary_Table_7_Features_used_for_integration
Genes (1583): HEY2, KRT19, ZNF407, RELN, CENPF, RBPJ, TP73, FOSB, TFAP2A, ARID1B, ZNF891, REPIN1, STMN4, DLL3, APOA1, ZNF398, TBX3, MESP1, ALDH1L1, HEYL, PAX6, CKB, DEPDC1, ZNF587, GADD45G, PDLIM1, TLE1, ZBTB25, RRM2, ZNF717, NKAIN3, ZIC2, TGIF1, NFYA, MT1H, HES6, S100A6, TWIST2, KLF4, HAND2, RHOXF1, CMTM8, NR0B1, TRDN, TSHZ3, NANOG, ZNF711, ARHGAP29, EMB, RGCC, NFIX, FGFBP3, NR6A1, MEIS1, FOSL2, KIF14, EPCAM, MAP1B, OLFML2A, SERPINB9, EBF2, TCF15, ROPN1L, KLF7, CCNB2, VTN, BNIP3, H4C3, RNF220, SGO2, SHH, ZNF253, ZBTB21, MAL, TAL2, PMCH, PRTG, CTCFL, MT2A, ERBB4, FABP7, ZNF284, SFRP2, AHSG, CD9, WNT4, GSC, ZNF585B, ZNF143, TMEM88, IKZF3, SET, OGN, IFITM3, LHX9, ZNF732, ZNF280B, ID3, GSTA2, DCN, ZNF785, HLA-DRA, ZNF441, TRIB3, ELF3, ZNF33B, ATMIN, HOXC8, NKX1-1, MIMS2, YBX1, TBX19, DIRAS3, DCTPP1, MT-ND2, RAB17, CDK1, ZNF423, DBX2, TFAP4, TPM2, NPAS4, FOXH1, ZFP57, SOX2, HBZ, MYB, ZNF626, ZBTB33, ZNF225, TUBA1C, PSRC1, ZNF157, TOX3, SSRP1, CDKN3, SRGN, SERPIND1, RPS27L, CENPW, IRX3, NIBAN1, WT1, HOXD13, SOHLH2, NEFL, ZNF558, DUSP18, GALNT15, ELF4, NFIC, IKZF1, TLX1, HESX1, MT3, BCLAF1, MT-CO3, ZNF70, SP110, TFE3, ZNF518A, SMARCA1, CHCHD2, SPMIP6, NODAL, SOX5, FBXL7, TOX, BBS9, PEG10, FOXJ1, NCOA1, LOC728392, NR4A3, EBF1, VENTX, CKAP2, VSX1, CELF2, HOXB9, PKNOX2, CRX, E2F7, PLAGL1, ZNF37A, SIX2, TBX18, SP1, SLC2A1, CCK, SPANXB1, DKK2, BARX1, PHLDA3, NPY, ZNF432, TAC1, HPGD, ONECUT2, ZNF726, RFX2, SDK1, COXFA4L2, FAT3, ZNF677, LITAF, SLC25A5, KLF5, ZNF570, TAC3, RREB1, NHLH1, GCM1, QRFPR, ADGRV1, DMRT1, MIDEAS, MT-CYB, CYB5D2, EPHB2, ZBTB20, CST1, CCL4L2, RDH8, FOXE1, NEUROD4, H2AX, LHX6, HOXA11, WNT1, NR1D1, SLC2A3, FABP5, ZBTB8A, DLX1, CUZD1, TCF19, EMX1, NFYB, TTR, HNF1A, CITED2, FOXG1, TET2, RSPH1, ZBTB45, BHMT, MT-ND1, PDZRN3, CD48, GPNMB, RGS16, ONECUT1, KPNA2, HMGA1, ZNF577, DNAJC2, USP9X, ARNT2, TFDP2, VAMP8, LMO1, CARF, ROBO1, ARID4A, DNAJC1, MYEF2, ADAM28, ZNF75A, IER5L, ZNF236, SALL3, LDB2, FOXA3, CLDN3, NEUROG3, TUBB3, ASPM, L3MBTL4, ZNF653, SOX17, MSX1, FOXP4, LRRFIP1, NOTO, VGLL2, PCDH9, POU5F1B, FGF4, EPHB1, CLDN11, APOC3, IAPP, GLI2, THAP1, ZNF100, AMBN, TSC22D1, XBP1, ZNF319, GSTT2B, CCKBR, UBE2C, NEUROG1, ZXDA, TMEM47, TRPM1, GNG11, L1TD1, E2F6, H1-5, CUX1, INSM1, TFF3, MXD1, S100A9, EGR2, FOXD2, GTF3A, MIXL1, ZNF469, ELF1, ZNF248, DDAH1, GRHL2, ZIC3, UNCX, NPAS3, NKX2-1, PCP4, MT-ND4, ZNF671, TUBB2B, CDX1, HOXB7, TUBB4B, SIM1, ENC1, ZNF318, NR3C2, TAGLN, ZKSCAN7, MKX, MAFF, HMMR, PKNOX1, NPAS2, LYAR, ZNF354C, NLGN1, GSTP1, CSRNP3, ZNF443, POU2F3, ST18, MPO, LHX4, SMAD9, NAV3, PRDM13, FGG, CENPX, SHOX, MLXIP, ZNF648, ZIC4, ZNF439, PRRX1, NEK2, IGFBP2, NPAS1, BTNL9, CSDC2, MT1G, PTTG1, LRRC17, EFNB2, MLXIPL, GNL3, SEMA3E, RBP4, TMEM132C, TCF12, HOPX, APOBEC3A, REN, ZNF141, CD70, ZNF470, PTPRM, PEA15, TBX22, THAP6, UGT2B11, ZNF680, SCGB3A2, HAND1, CENPE, CSRNP1, BMAL2, NHP2, ATF4, DRGX, DMRTA1, BATF3, HMGB1, ZBTB7B, AQP3, SYT4, ZNF681, HNF4A, TULP1, PLAGL2, ID1, MXD3, ZNF283, HLX, ARID3A, MAFB, IFITM1, CLEC7A, ZNF121, HSPA6, ISL1, NOS2, IRF6, HERC5, KLF1, PSTPIP1, DIO3, BACH2, NEUROD2, HBA2, FN1, EVX2, FOS, FAM181B, BHLHE22, SLC7A11, PRDM1, GABPB2, WLS, TNFRSF12A, SIX1, SPP1, TBR1, IFIT3, HOXB3, KIAA1549, CDCA3, EDNRB, LCP1, SOX21, TUBA1A, APELA, ALDH1A3, ZNF667, ZBTB7A, DCX, GLI3, FAM89A, ZNF160, S100A14, TP63, PURG, ZFP3, BAZ2B, PGR, NUF2, MT1M, SLC24A3, ZNF296, FOXI3, ZBTB5, NPTX1, ZFP42, UTF1, ZNF415, CLU, SOX11, ZNF217, MIF, MYC, DLX4, VAX1, DLX5, INSM2, ZFP82, FOXO3, PENK, KHDRBS2, TNFRSF9, TFCP2L1, CAPN6, CA1, CD63, MAB21L1, ZNF30, GTSE1, NFYC, TEAD4, THAP2, ZNF799, HOXB6, MSX2, H1-0, EBF3, TPBG, NECAB1, BARHL2, CCND1, ZNF233, DKK1, RORA, ISLR, ZNF525, SMAD6, ZNF627, ETV5, ZBED3, PROX1, HOXB1, IL32, ZFP14, ZNF718, H3C4, BCDIN3D, ZNF827, RARRES2, CA10, MT1F, ZNF333, HBE1, SULT1E1, NKX2-2, PITX2, TUBA1B, COL5A1, SLC40A1, AHR, NEUROD6, CDH11, RAX, PAX5, ZNF322, PLCG2, IRF4, IGF1, H2AC1, HES7, LHX8, ZNF649, AIF1, HDX, NAV2, SAT1, CCND2, PYDC1, SERPINE1, DLK1, IRX4, ZNF521, CNPY1, ONECUT3, NFE2L3, AURKA, PRDM5, SLC17A6, SHOX2, MT-ATP6, TPPP3, SQSTM1, LHX2, HIF3A, NDRG1, GPR87, GJA1, AFF2, ZNF540, ISG15, DUX4, HOXC5, ZNF90, LYL1, TFEB, SOX9, ZNF490, ZNF440, CTNNA2, KDR, NR2F6, GAS1, SST, MDM2, HES1, PRDM16, MLLT10, ZNF79, BMP4, MKI67, CDH1, GYPA, CTCF, MAB21L4, ARID5A, POU6F1, PTCH1, MOG, STMN2, FGF19, LGALS3, H1-2, CYP1B1, POU3F1, ID4, PCDH8, GJB2, TRPS1, ZIC1, MSC, ZNF562, ZNF80, NFE2, PRPH, ITM2A, HOXA4, ZNF624, ZSCAN18, FOXE3, NEUROD1, TNC, HMGA2, ZNF507, DCC, ZNF501, AR, PLSCR1, MNX1, KRT17, DMRT3, NKRF, PAX3, CYP26A1, HES4, SLC20A1, MAEL, CFAP95, SP5, AFP, JUN, RFX8, CREB3L2, TGFBI, ZNF433, TCF21, SOX8, UBE2S, PAX1, GPR12, LEFTY2, EPHA5, FOSL1, NFATC4, ZBTB4, NPM1, NFE2L1, FCN1, ZNF438, FLI1, PPARA, ELAVL4, ZFP28, CTSV, SULF1, SERPINA1, ZNF714, NR3C1, ZFPM2, COL1A1, HOATZ, PTPRZ1, MEIS3, HIVEP1, TOP2A, ARID1A, SERPINE2, TLX3, ZEB1, ZNF546, NUSAP1, ZNF883, MYCN, AIRE, WDHD1, RGMA, TERF1, ALDOC, HBG2, FOXO4, CEBPZ, CASZ1, AKR1C3, CFAP74, ZNF208, ETV7, CYP26C1, OVOL1, NSD2, GMEB1, MSGN1, ZNF385B, PMEL, CFAP141, RGS5, CA2, ATOH1, ANXA5, TENM4, FOXA2, PBX3, AKR1D1, CRIPTO, MT-ND4L, TSHZ2, OTX1, JUNB, MAF, ZNF28, MYF6, E2F2, NFE2L2, ANXA1, MIS18BP1, IRX5, CRABP2, F13A1, HOXB5, CCNB1, HOXB8, NR2F1, DNMT3B, IRX6, KIF4A, ANKRD1, EVX1, APCDD1, SOX1, TCF24, ZSCAN2, POU5F2, TACSTD2, PLK1, FAM162A, ZNF367, DLX2, CTNND2, SIX3, GFI1, GSTO1, ZNF775, CD36, YBX2, DBI, NKX6-2, CXCL14, RIPPLY3, NR4A1, APOA2, ZNF117, IGFBP3, ATP6V1C2, HES3, AKAP6, CLEC10A, SLC28A2, TFPI2, LDHB, PITX1, DKK4, SOX4, PPP1R17, PLP1, RGS2, APOC1, ALB, IFIT1, HAS2, HOXA3, MYBL1, THSD7A, CCDC88A, WFDC2, ZNF347, IL1B, MT1X, EDN1, STXBP6, HES5, CLDN5, PRRX2, PLA2G2A, PIF1, NRF1, LSAMP, DAPL1, PRDM6, HSPD1, HSF2, PTGDS, SATB1, RSPO3, POU4F1, NFIB, TFAP2C, ZNF594, FKBP4, BIRC5, TRPM3, GADD45A, KLF16, CCL2, ACTC1, LY6H, MT-CO2, FOXP3, RFX4, POSTN, ATF5, POU4F3, TMEM108, DEFB1, CHGA, CDC20B, MTA3, IRF1, ZNF675, RORB, CENPA, ZNF430, ZFP36L2, STAT4, MBIP, PCSK1N, PRDM12, GOLGA6L2, NR4A2, CREB3L1, ZBTB18, SLIT3, CNMD, MT1E, HBG1, HMGCS1, LHX5, CARTPT, CNN1, CDCA8, TAGLN3, POU3F3, SREBF1, SATB2, SMAD7, ASCL1, WNT7B, ZSCAN20, FEZF1, TBX10, REL, IRX2, ZNF664, CNDP1, TSHZ1, RNF222, ZNF165, FOXI2, VGF, MZF1, FOXM1, PRSS12, SLC5A12, ZNF689, L3MBTL3, IRF8, BCL11A, PLG, PLSCR2, DUSP6, RAB4B, CDX2, DNAAF6, RARG, EIF5A, KIF23, CRABP1, ZNF844, SPARCL1, KRT7, ARX, HSPE1, PTF1A, FOXD1, ARMCX2, ZBTB38, SNCG, ZEB2, NTM, MYCL, DNAJC15, TRERF1, GABPB1, FGA, CLYBL, LIN28B, KLF13, CLDN6, NFKB2, CALCB, OLFML3, YBX3, TCF4, OR7C1, ISL2, FRMD4B, IL17RD, FOXP2, IER3, ETV6, FOXQ1, MAGEA4, ASPN, EFNA2, ZNF26, POU3F4, BNC2, RARB, BGN, EN1, SCX, FABP1, COL4A1, OTP, GSTA1, BBX, S100A10, THRA, NLRP2, GATA3, FRZB, LMO2, THAP4, NKX1-2, NR2F2, ZNF107, HEY1, CDC5L, MINAR2, FOXF2, ZNF837, DCT, ZNF426, GSX1, PCDH11Y, MYT1, IGFBP6, BLZF1, H1-3, FOXF1, TBXT, CDKN1A, FOXL2, ZSCAN4, ZSCAN1, RAB6A, LEFTY1, PBX1, ZHX1, SCRT1, GLIS3, MXI1, SOX14, NPPB, ZNF32, ZNF16, GRHL1, TFAP2D, ZNF224, GBX2, KLF6, CCNA1, HELT, ZNF454, GNRH1, ALX4, ZNF343, CDON, ZNF528, GRHL3, SHISA3, CALD1, ITIH2, ZNF852, ESX1, RTN1, ZBTB43, DLL1, SLC1A3, CRYBA2, ETS2, ZNF280D, TLX2, KIF20B, ZNF724, CUX2, ZNF93, SPARC, NDC80, DHRS2, ZNF516, SCRT2, PROCR, DACH1, H3C2, NRCAM, KRABD5, JAZF1, MYSM1, AFF3, MYL7, ZFP91, IGDCC3, STC1, NKX2-8, MESP2, ZNF660, TWIST1, RHBDL2, BHLHE41, KRT8, ZKSCAN1, ABCB11, RUNX3, S100A11, DHRS9, MEST, ALCAM, RUNX1, PRSS56, NFIA, ZNF850, NPNT, ACTA2, ZNF22, TBX2, PAX7, KLF2, VGLL1, NR2E1, BARX2, SLIT1, LEF1, DMRT2, LRP1B, TRIML2, AKNA, SLIT2, CXCL8, SOX18, PKDCC, RSPO1, ZNF536, BEX4, ZNF391, GFI1B, DDIT3, SP6, ATF3, HSF4, MYL9, FOXB2, KLF15, SLC6A13, MAFG, EMX2, COL6A3, HOXA2, DLX3, CSMD1, FOXP1, HIC1, TCF7L2, DSP, STAT5A, CAMTA2, ELF5, UNC5C, TOX2, SOX3, HBA1, CPEB1, RESP18, LUM, MECOM, BARHL1, CDKN1C, ZSCAN10, SPINK1, CREBRF, HSPA4L, ZNF600, CREB5, OSR2, SERPINH1, COL1A2, UGP2, NUPR1, EZR, HOXB4, CKS2, APLNR, SPIB, CCL3, DDIT4, H1-4, GDF15, GAL, AHRR, FOXO1, PAPPA2, PRDM14, RXRG, POU5F1, MEF2C, SCGN, TBX6, ZNF23, ATOH7, EGR4, SALL1, CBLN1, FGF17, PHLDA2, GALP, ZNF512, PURA, EPHA7, TCFL5, SAMD11, NEFM, NR5A2, ZHX3, HMX3, CTHRC1, PLA2G7, SP140, ZNF492, ETV1, E2F3, CDH6, ALX1, GAP43, ARL6IP1, GYPB, CRYM, CCL4, MGP, ZNF793, APOA4, KLF11, ZNF605, SLPI, MROH8, ZNF697, VGLL3, CALB1, ZSCAN30, SLC7A7, IGFBP5, ANKRD37, ELK3, KLF3, RSPO2, ZNF316, ZNF280C, TPX2, COL3A1, HHEX, PHOX2A, NPM3, EN2, AFF1, SPRY1, ECT2, FOXD3, BUB3, NTN1, POMC, REST, HOXC9, PRSS2, PBX4, OTX2, TMSB4X, ZNF483, MAGEA12, CRYAB, GSX2, ZNF736, ZNF502, SMAD3, CIMIP1, CHN2, MXD4, CLDN7, MYBL2, HMGB3, LDHA, CACNA2D3, SCUBE1, CST3, ETV4, RAB13, MEOX2, ZNF740, LHX1, ABCB5, UPP1, LYZ, GATA5, TADA2A, E2F1, TSC22D3, PLAAT3, POU4F2, COLEC12, ID2, SOCS2, E2F8, ZBTB37, ANXA3, APOC2, ZNF618, PMAIP1, ZNF66, ETV3L, CTSC, SALL2, ZNF608, TFDP1, SETBP1, AGTR1, SOX6, HNF1B, FOXC1, KMT2C, NKX6-1, DLX6, MT-ND5, FXYD3, NFAT5, CYP1A1, CRYBB1, CA4, SELENOP, GATA2, VIM, POU2F1, LBX1, ZNF320, ZNF721, LIN28A, ANXA2, ERP27, CEBPD, KLF8, ARID5B, HTR2C, CCDC27, FABP3, PITX3, GALNT12, ZNF503, ZNF431, TMTC2, ZCCHC18, TEAD1, ZNF704, TPM1, EFNA5, HAPLN1, SOX13, RFX1, NR5A1, NHLH2, B2M, OLIG3, PKD2L2, PCDH15, SP8, PODXL, FOXA1, RBP1, LCORL, CLDN4, PTPRN2, ZNF568, PLPP3, MYL4, SIX6, FLNC, ZNF18, ZNF695, FOXI1, HOXB2, TUBB2A, ZFP30, FOXN4, THRB, RFX3, TBX15, HNF4G, OSR1, KIF21A, HIVEP3, HMOX1, FTL, FAM241A, ZFX, GATA4, ZNFX1, GNGT1, ERF, SMS, CRH, PTN, ZBTB16, ZNF25, AHCTF1, GATA6, IFIT2, E2F5, FOXB1, TERF2, MGA, CADM2, CALB2, CNTFR, PDYN, PEG3, SIM2, IRX1, POU2F2, HMGB2, CA14, LYVE1, PAX8, FLT3LG, ZNF331, LRTM1, SERPINF1, S100A8, CER1, S100B, ZNF3, NR1H3, IKZF4, OLIG1, CCNA2, CDX4, JUND, CCL3L1, ZSCAN23, BCL6, CFAP144, TBX1, EGFL6, IGFBPL1, DBX1, JDP2, ZNF292, GPC3, MITF, RNASE1, EGR1, HOXA5, NRN1, HMX2, NEUROG2, OVOL2, COL5A2, ZNF619, VCL, DACH2, THAP8, SP9, SNAI2, ESRRG, ZFP36L1, ACAT2, C1QC, ADNP2, POU3F2, ZBTB40, CCN2, DMKN, TNFSF15, PHB1, LHX3, APOE, RELB, HSPA5, IKZF2, ALX3, ALDH1A1, TFEC, SLC35F1, PTX3, RPL22L1, ZNF669, WNT8B, KLF10, NNAT, TYMS, EGR3, TEAD2, XAGE2, GLIS1, SLC15A2, CCNO, KRT18, SP140L, SALL4, DBP, MYT1L, SOST, EMP3, SORCS1, UBP1, ZFP64, METRNL, ZNF300, DMBX1, ARHGEF15, BCL11B, LGALS1, FOXC2, ZNF317, ZNF750, LMX1A, ZNF585A, ZBTB22, GTF2IRD2, VCAN, TRH, ACTA1, SFPQ, RMC1, TRIM38, ZNF813, FCRL2, DMRTA2, ZSCAN29, SCG2, PHLDA1, RFX7, CPE, FGB, ZBTB1, AKR1C1, KANK4, NTS, HSD17B2, ZNF114, AGXT, APOM, SNAI1, VSX2, PAX9, ZFHX4, ZFHX3, TF, ZNF654, NUCLEOLIN, MEIS2, G0S2, MAFA, NRP2, KLF9, GNRH2, FEZF2, CNTN2, ZNF311, HMG20B, NMRK2, AGR2, IGFBP7, DDX60, NFKB1, MVD, JARID2, TCF7L1, ZNF615, H1-1, TYRP1, BST2, POU6F2, ZNF878, ARL4A, TENM3, AHSP, MS4A6A, APOB, ZIC5, ZNF462, MYRFL, IYD, ANKRD62, ZBTB10, H2AC6, HMX1, SERPINE3, ZNF835, FST, BATF2, ZNF395, ADM, ZNF730, ZNF24, SOX15, ZNF880, EPAS1, STX3, AREG, CNTNAP2, PAX2, UBTF, FXYD4, FGF8, FOXN3, APOD, NFATC2, SFRP1, ZNF83, AEBP2, ERG, GFRA3, SOX10, VAX2, OLIG2, BHLHE40, ETS1, PRDM8, GPM6B, NKX3-1, CCN1, LMX1B, NKX2-5, YY2, CEBPB, GABRP, ESR2, PTPRH, SLC17A8, AQP1, PCLAF, TFAP2B, HES2, DLGAP5, PBX2, ELAVL3, EOMES, CDC20, TYR, BAMBI, SPON1, MEOX1, HOXC4, ZFHX2, ZNF326, NFX1, PHOX2B, PNPLA1, SFRP4, AGT

Column: 41556_2025_1708_MOESM2_ESM.xlsx-Supplementary_Table_8-Unnamed_1
Genes (264): DDX27, XRN2, WDR36, ARPC1A, PRKDC, RPL37A, WDR46, CDCA8, TSR1, MPHOSPH6, SUV39H1, DDX1, DNAJC8, SDAD1, RCL1, RUVBL2, IMP4, DDX41, TRMT1L, SRFBP1, KRT7, CEBPZ, PELP1, RPF1, KRR1, TRMT6, TSR2, FAM120B, NOSIP, RBBP4, LAS1L, UTP15, CPSF7, POLR2H, UBE2I, RPS27L, TGS1, NOL10, CBX3, HNRNPU, CINP, GRSF1, NUCLEOLIN, RPL10, KRT18, FARSB, ZFC3H1, PLRG1, SETX, PRPF3, EXOSC10, NGDN, NOP58, PAK1IP1, RTCB, ARPC4, PARN, APEX1, HNRNPL, PDCD11, RPP38, SPTY2D1, NOC2L, MAK16, UTP6, NCAPG2, RRP15, RRP7A, DUSP11, RUVBL1, PRPF8, PINX1, DDX10, AIRIM, HEATR1, TCERG1, EIF4A3, BLM, TRMT112, XPO1, DDX52, LUC7L2, DDX54, GSTCD, EXOSC5, TTF1, NOB1, BRIX1, POLR1B, EIF2AK2, DDX31, CCAR1, TSLIG3B, TUFM, SRPK1, MYBBP1A, CENPB, CDK7, PIN4, NOC4L, DHX33, RRN3, ISG20L2, RPP40, BMS1, NOL9, TLE1, NHP2, MBD3, RSL1D1, UTP20, EIF2S2, RRP1, TOPBP1, RIOX1, DDB1, ZCCHC9, TOP1, HNRNPF, NAT10, ABT1, BCAS2, RMP24, WDR43, FEN1, DDX5, HNRNPD, MRTO4, CDKN2A, DKC1, UTP18, NPM3, TOP2A, DYRK1B, RIOK3, RING1, EEF1G, MPHOSPH10, EXOSC6, NOP16, IMP3, AFG2A, WDR12, RBM34, MDN1, IFI16, NOC3L, PRPF19, DDX49, CDC5L, RRP12, VRK1, CCDC59, FABP5, DDX51, FRG1, CDK9, FTSJ3, ZNF638, ESF1, GTPBP4, GNL2, ZNHIT6, POLR2E, ILF3, PPIB, DNTTIP2, WDR74, EEF1A1, FBL, PWP2, LSM6, PCNA, RRS1, SENP3, DNAJC21, NOM1, RPP14, EBNA1BP2, DHX37, PHF6, LSG1, CSNK1D, DEK, RPLP1, POLR1A, CCT2, SNRNP200, EXOSC1, ABCF2, WDR75, EWSR1, NOL7, EMG1, SF3A3, RFC4, SNRPD2, UTP14C, EXOSC7, NOP14, FLNA, THYN1, KPNA3, WDR3, PES1, RBM19, EFTUD2, DDX42, HNRNPR, COIL, RNF40, PPAN, EXOSC8, UBTF, ACTG1, SERBP1, PRDX1, NSUN5, TCOF1, CSNK2A1, DDX18, BCCIP, HMGN4, EEF1A2, UTP14A, HP1BP3, DHX15, SUB1, HNRNPC, FCF1, DDX24, RRP9, AFG2B, SIRT7, CSNK1E, EXOSC2, LTV1, CSTF1, AATF, KRI1, RBM4B, DDX47, RPLP2, SMC5, KIF2C, DHX35, PA2G4, EIF5A, NSUN2, DHX8, NOP56, BOP1, MED21, PNO1, BUB3, TMA16, NPM1, RBIS, RFC3, EIF2S3, TBL3, RCC2, NOL6, NSA2
